Paper: PMC8418003
Source: Rummagene, which extracts columns of genes from supplementary tables. Genes are given as human symbols even where the study used another organism, and not in the table's order.

Column: 12890_2021_1646_MOESM1_ESM.docx-0-Gene
Caption: and functional enrichment analysis were conducted for the top 200 candidate genes (Additional file **1**)  Additional file 1. The list of top 200 candidate genes
Genes (200): ABCB11, ACACB, ACAN, ACTB, ACTN1, ACVRL1, ADAM12, ADAM9, ADAMTS4, ADCY5, ADIPOQ, AGT, AKAP7, AKT2, ANGPT1, ANGPT2, ANKRD50, APOC3, AR, ARHGAP23, ARRB1, ATP2A2, BAZ2A, BCAR1, BCL2, BCL2L1, BDKRB2, BDNF, BLOC1S1, BMP2, CAMK2A, CAMK2D, CAV1, CCKAR, CCL7, CD44, CDH5, CDKN2A, CHD9, CLDN5, COL11A1, COL18A1, COL4A1, COL4A2, COL5A1, COL6A1, CREB1, CSRP3, CTRB1, CXCL12, CXCR2, CXCR3, CYP2C19, DDX41, DICER1, DPYD, ECE1, EDN1, EDNRB, EGR3, ELAVL1, ENG, EPHB2, ERCC2, FAT1, FAU, FBN1, FER1L6, FGFR1, FGFR2, FGG, FOSL1, FOXO1, FOXP3, FYN, GATA2, GJA4, GPNMB, GSK3B, GSTA4, GSTP1, GTF2H3, H2BC14, H2BC3, H4C1, HDAC9, HIF1A, HIF3A, HLA-E, HNF4A, HSD3B1, HSF1, HSPB2, HSPG2, HTR3D, IGFBP3, IKBKB, IL10, IL3, ILF3, ITGAM, JAK2, JUN, JUNB, KDM2A, KDM5A, KLF4, KLF8, KRT16, LAMA3, LDLR, LEP, LGALS7B, LRPAP1, LTBP1, MAPK11, MAPK7, MAPK8, MAPK9, MATN2, MDM2, MLN, MUC2, MUC5B, MYBPC1, MYC, NFKB2, NINJ1, NOS1, NOTCH4, NOX5, NPHS1, NRAS, OBSCN, OCLN, OGT, OPN4, OR1L1, PAX2, PCNA, PCSK7, PDGFC, PIK3CG, PIM2, PRDM10, PROM1, PROS1, PTGS2, RECK, REL, RELA, RELN, RHOA, ROCK1, RPS6KA1, RPS6KA2, SAP25, SAP30BP, SELE, SERPINB5, SERPINE2, SH3PXD2A, SH3PXD2B, SHC1, SI, SIPA1, SLC2A4, SLC7A1, SMAD4, SMAD5, SMAD9, SOD2, SOS1, SPHK1, SPP1, SPSB1, SUDS3, TBX10, TEAD4, TEK, TF, TGFB2, TGFBI, TGFBR1, TGM6, TGM7, THBS2, TIE1, TLE3, TLR4, TP53INP2, TRARG1, UBC, UGT1A1, UGT1A4, UGT1A7, UGT2B11, UGT2B17, WWOX, ZNF461
